Source: Rummagene, which extracts columns of genes from supplementary tables. Genes are given as human symbols even where the study used another organism, and not in the table's order.

Genes (7): GNLY TNFSF12 MAPT SIRPB1 GZMB C1RL NMB
Column: biosensors-15-00737.nxml-Table_1-Gene

Genes (14): ELN TGFBI NEFL IGFBP2 AGRP INHBA CLU IGFBP4 CXCL17 MMP2 LTF B2M PLXNB2 SERPINA3
Column: biosensors-15-00737.nxml-Table_8-Tissue_Organ

Paper: PMC12650584
